Paper: PMC10956066
Source: Rummagene, which extracts columns of genes from supplementary tables. Genes are given as human symbols even where the study used another organism, and not in the table's order.

Column: mmc1.docx-0-Gene_Symbol
Genes (69): AMHR2, C7, CA1, CCDC190, CD1A, CHI3L1, CHRM5, CLVS1, CTCFL, CYP4F22, DAZ4, DEFB106B, DENND5B, DLG4, DUX5, EIF1AY, FAM90A7, GFRA3, GPR107, GSTM5, HBB, HES5, HLA-DRA, HLA-DRB1, HLA-DRB5, IZUMO2, KIR2DL3, KIR2DS3, KIR2DS5, KIR3DL2, KIR3DS1, LCNL1, LIN28A, MED24, MRNIP, MSLN, N4BP1, OR1M1, OR4A5, OR4F17, OR4F5, OR5AK2, OR5H15, OR5H2, OR7A5, ORM1, PCDH11Y, PIK3C2A, PNLIP, POTEB, POTEE, PRAMEF20, PRAMEF6, PSORS1C2, RBMY1A1, RPS4Y1, S100A8, S100A9, SDC4, SERPINA3, SGTB, TAFA2, THG1L, TKTL1, TM4SF4, TSPY2, USP9Y, UTY, ZNF75D
